Source: Rummagene, which extracts columns of genes from supplementary tables. Genes are given as human symbols even where the study used another organism, and not in the table's order.

Genes (34): AGL, ANKIB1, AVL9, BRCC3, CASC3, CDR2, CLCN3, COP1, ELP5, GAPVD1, HDAC4, HNRNPH3, LCORL, LRRC8D, MAPRE2, MED31, METTL17, MFSD11, NELFCD, NIP7, PABPN1, PCNX2, PRPS2, SAYSD1, SCAMP3, SCLT1, SF3A3, SKIC3, SLC44A2, SMAD4, TMEM33, TRAPPC12, WHR1, ZRANB1
Column: 41698_2025_1236_MOESM1_ESM.pdf-1057-ANKRD17

Genes (32): APMAP, ARFGEF1, BAG3, CASP6, DCUN1D5, DYM, GIGYF2, HUS1, IL6R, IPO5, ITGB3BP, KIAA1191, MAP3K13, MCM3AP, METAP1, MFSD6, MKRN2, MON2, PIKFYVE, PPFIA1, PPP3CC, PRPS1, REV3L, SLC35E1, SPG11, STAT6, TBC1D20, THAP11, TLE3, TMEM87A, TRIM27, TRMT6
Column: 41698_2025_1236_MOESM1_ESM.pdf-1058-NPLOC4

Genes (36): AHCY, ANKZF1, ARHGEF3, BOD1, C18orf32, CCDC174, DCAF16, EXOSC6, FBXO25, GLMN, GOLGA3, GPAT4, HPS5, IFRD1, INO80, INTS10, LIX1L, MAP4K2, MED19, MORF4L2, MRPL30, MXD1, NUDT3, PLCL2, PRKD2, RAB11FIP2, RBM27, SETD3, STRN3, TAF8, TCHP, TRAPPC6B, UBAC1, USP22, ZDHHC20, ZNF880
Column: 41698_2025_1236_MOESM1_ESM.pdf-1059-ACTR6

Genes (35): ABHD13, AP1G1, ARMCX3, BLOC1S4, C2orf68, DYNLT3, EMC2, HERPUD2, LIN7C, MAPK14, MARF1, METTL2B, MGA, MSL2, NOL9, PABIR3, PIGX, PMM2, PURB, RDH14, REV1, SLC25A28, SNX27, SRFBP1, STRBP, TENT4A, TFIP11, TOPORS, TRIM8, UBE4A, VEZT, VPS26C, WASHC2C, YTHDF1, ZCCHC17
Column: 41698_2025_1236_MOESM1_ESM.pdf-1060-RARS

Genes (35): ABCD4, ANKRD13A, AP2A2, ATF1, ATG10, CCDC43, CMSS1, DAZAP1, DCTN4, DDI2, DHX38, FNDC3A, GBF1, GMFB, HPS1, INSIG1, KLHL20, NBEAL1, OSGEP, PBX2, PHYH, PURA, PWP1, RAB3IP, RPF1, SETD5, SIN3A, SLC9A9, SOD2, SPTLC1, STIM2, SYNGAP1, TBC1D31, TMEM65, TRIM14
Column: 41698_2025_1236_MOESM1_ESM.pdf-1061-FAM208A

Genes (35): ACYP2, APC, BTBD6, CERS2, DDX50, DIAPH2, DIDO1, DIS3, DMXL1, EIF2B5, ELF3, EXOSC3, FAM3A, FBXW7, GFM1, HERC1, LRIF1, MAP3K7, MGAT5, MTMR4, NUP214, PHF14, RBM14, RNF44, SACS, SEL1L, SH3BP5, SLC30A9, SOAT1, SPON2, TOGARAM1, VPS13B, ZMYND11, ZNF32, ZNF394
Column: 41698_2025_1236_MOESM1_ESM.pdf-1062-KIAA0100

Genes (35): AASDH, ACOT13, AIDA, AP1AR, APH1B, ARHGAP26, CCZ1, COG2, EID2, EMG1, GALNT2, GATAD2A, GSKIP, KIAA1328, LTBP3, MAGT1, MSRA, PHC3, RAB29, RABGAP1, RFK, RMP64, RNF34, SENP7, SIN3B, SLC35E2B, SLC39A3, SNX4, TBCE, TMEM101, TMEM50B, TP53BP1, TRERF1, TSPAN31, YY1AP1
Column: 41698_2025_1236_MOESM1_ESM.pdf-1063-SCYL2

Genes (36): AEBP2, ANKRD36C, ARB2A, ASAH1, ATP8B2, CHFR, CLDN4, CREG1, CTDP1, DELE1, DRG1, GABPB2, KRI1, MAFG, MRNIP, MTRFR, PIK3R5, PPP6R3, RBM12, RBM12B, RNASEK, SLC25A26, SLC25A46, SLC41A1, SUMF2, TRNT1, TSPYL4, UCHL5, UMAD1, UTP3, WDR20, XAB2, ZFAND2B, ZFYVE27, ZMYM5, ZNF567
Column: 41698_2025_1236_MOESM1_ESM.pdf-1064-DUSP5

Genes (36): ARHGAP35, ATG14, BRD8, CASP2, CEP95, COG3, COQ7, DHX30, HELQ, MLF2, MLH3, NR2C1, OSBP, PDK3, PGRMC1, POGLUT1, PPP2R2D, PPP3R1, RAD1, RFX1, SHLD2, SLC30A5, SMU1, SNTB2, SRSF8, SUPT20H, THAP2, THAP7, TNK2, TPRG1L, TSLIG3A, UHMK1, VTI1A, ZBED11, ZNF101, ZNF766
Column: 41698_2025_1236_MOESM1_ESM.pdf-1065-CEP68

Genes (36): AGO1, ATXN7L3, BCL6, CBR1, CBX7, CEP135, COMMD9, EMSY, EXOSC10, KDM3B, MAPK13, MLLT10, MOGS, MON1B, NAA15, NUBP1, PRCC, RBM15B, RNF6, RPF2, SLF2, SNX13, ST7L, STX12, TAF11, TBPL1, TNRC6A, TOE1, TSHZ1, TUBE1, UBXN2A, UGGT1, WDFY2, WHAMM, ZFP14, ZNF160
Column: 41698_2025_1236_MOESM1_ESM.pdf-1066-RAD17

Genes (36): ACLY, AKAP8, ATE1, BCL2L13, CDIPT, CHM, CUL4A, FMNL3, GPATCH11, HPS4, HYCC1, LEMD3, LRCH3, MCRIP2, MSL1, NDEL1, NFRKB, OSBPL2, PCYOX1, PEX1, RAD54L2, RNF4, RPAP2, RRM1, SHLD1, SLC7A6OS, STYX, TASOR2, TBC1D22A, TCEAL4, TDP1, TINF2, TMEM42, TSR2, USP20, ZNF264
Column: 41698_2025_1236_MOESM1_ESM.pdf-1067-COX19

Genes (35): AGAP2, C9orf85, CCDC14, CHP1, CRYZL1, DCAF8, DUSP12, ENDOV, ERC1, GDI1, HACD2, KLHL36, MFN1, MMGT1, NDUFAF7, NELFA, NF1, NOL4L, NTPCR, NUDT16, PATJ, PEX26, R3HCC1L, RBM48, RETREG2, SFT2D2, TLNRD1, TMEM168, TMEM204, USP25, UVSSA, VPS37A, ZDHHC4, ZNF37A, ZNF654
Column: 41698_2025_1236_MOESM1_ESM.pdf-1068-STX17

Genes (34): ARK2N, BRWD3, BTBD10, CEP20, CFAP298, DCAF10, DHRS3, DMAC2, ETS2, FBXO28, GCDH, GMEB1, GNPDA1, GPN3, ING5, INTS1, MBD1, MFSD8, NUMA1, PHRF1, PLEKHF2, POU2F1, PYGO2, RAD9A, REPS1, RNF11, SCAI, SGK3, SMG7, TDRD3, TMEM181, TSC2, VPS53, ZNF518A
Column: 41698_2025_1236_MOESM1_ESM.pdf-1069-KNOP1

Genes (35): ABCB8, AKAP10, ARMC8, BAZ2B, BTN3A3, CASD1, CEP164, CLOCK, CUX1, CYB5R1, DNAJA3, FAM217B, FBXW4, GIGYF1, HEATR1, KIFAP3, LPP, NPRL3, NUS1, POLR2D, POR, PXN, RIGI, RIPK1, RLIG1, RREB1, RUFY1, SART3, SCFD1, SEC23A, SLC25A32, TBC1D1, TRMT10B, TUBGCP3, ZHX1
Column: 41698_2025_1236_MOESM1_ESM.pdf-1070-REXO4

Genes (36): ANKHD1, BTBD7, CEP104, DAAM1, EID3, EP400, EXOC5, FN3KRP, GNB5, GNPTG, GON7, GTPBP1, MAPK9, MID1IP1, MIMS2, NECAP1, NHLRC3, NXF1, OBI1, PIGK, PIK3CD, PNPLA2, PNPT1, PRPF3, RHOT1, RUFY2, SMARCD2, SNAP47, SPIN1, STRADA, TBC1D19, USP37, WASHC2A, WDR75, ZFP62, ZNF7
Column: 41698_2025_1236_MOESM1_ESM.pdf-1071-SPRTN

Genes (35): A1BG, ADCY7, ADNP2, AKAP1, C12orf43, CCP110, CNP, EML3, FMC1, GRWD1, IRF2BPL, KLHDC4, MATK, NAAA, NFX1, PARD6A, PLXNA3, PRPF19, PTER, SEC23B, SF3A2, SGF29, SUN1, TAPT1, THAP6, TMEM106C, TMUB2, TPD52L2, TSPAN3, TTC33, VCPKMT, WDR6, ZNF335, ZNF480, ZZEF1
Column: 41698_2025_1236_MOESM1_ESM.pdf-1072-EPN1

Genes (33): ANKRD54, AP5M1, ARL16, ATG16L1, BAG6, C1orf56, CACUL1, CEPT1, CYTH2, FBXO34, GABPA, GCA, GDF11, HIRIP3, KDM7A, KHDC4, KMT5C, LRRC41, MRPS30, PPAN, RBM43, RPP38, SDR42E2, SGTA, SPPL2B, TMEM41A, TMEM80, TNKS, TRAPPC8, VGLL4, YJU2B, ZNF146, ZNF639
Column: 41698_2025_1236_MOESM1_ESM.pdf-1073-SLAMF6

Genes (34): ADAT1, ARHGAP12, BICRAL, CH25H, CPSF7, CSNK1G1, DOCK9, DSTYK, EMC4, EXOC6, EZH1, IPO9, KRT8, LUC7L2, MAPK8, NR2C2AP, PIP4P1, POGZ, POLG2, REPIN1, REXO1, RFFL, SCAMP4, SLC35A3, SMPD4, SURF6, UNK, WDR37, WWC3, XPOT, XRRA1, ZFP90, ZNF236, ZNF44
Column: 41698_2025_1236_MOESM1_ESM.pdf-1074-PRPF39

Genes (33): ACTB, ANKFY1, ARID2, BEX5, BTG1, DDX55, DUSP6, EEF1A1, EEF1B2, FAM193A, FOSB, GADD45B, IARS1, IER3, IL7R, ING1, JUNB, NISCH, NR4A2, ORMDL3, PABPC1, S100A4, SARAF, SEC16A, SLC2A3, SYMPK, TAF2, TBC1D9B, TPT1, VAPB, YPEL5, ZFP36L2, ZNF83
Column: 41698_2025_1236_MOESM1_ESM.pdf-1075-NSUN5

Genes (34): BTG2, CCR7, CD55, CD74, CD82, CLIC1, CTSC, CXCR4, CXCR6, DDX5, EEF2, EIF1, FAM177A1, FAU, FOS, FXYD5, GAPDH, IL32, KLF2, LEF1, MYL6, NACA, NOP53, PFDN5, PFN1, PKM, PNRC1, RGCC, SH3BGRL3, TNFRSF18, TOMM7, TSC22D3, ZFP36, ZNF331
Column: 41698_2025_1236_MOESM1_ESM.pdf-1076-ENTPD1

Genes (35): ACP5, ACTG1, ARPC2, BATF, CFL1, CSRNP1, CST7, DNPH1, EEF1D, EIF3E, EZR, FKBP1A, FOXP3, FTH1, GBP5, H3-3B, HLA-DPA1, HSPA8, LAYN, LEPROTL1, LGALS3, NR4A1, PASK, PPP1CA, PRMT9, PTGER4, RACK1, SC5D, SF1, SIRPG, SOCS3, TCF7, TPI1, TXNIP, UBA52
Column: 41698_2025_1236_MOESM1_ESM.pdf-1077-GPR183

Genes (34): ACTN4, B2M, CAP1, CARD16, CD8B, CHMP1B, CMTM8, COMMD6, CRYBG1, CTLA4, DUSP1, EIF4B, ENO1, FAAH2, FUS, FYB1, HLA-C, HLA-DRB1, IL1R2, KLF6, LDHB, LSP1, MYADM, NDFIP1, NPM1, PIK3R1, PRF1, RAC2, RBPJ, RHOA, S100A6, SELENOK, TAGAP, TNFRSF9
Column: 41698_2025_1236_MOESM1_ESM.pdf-1078-DUSP4

Genes (35): ABI3, AREG, ARL4A, ARPC3, ASB2, BCAS2, BST2, CAPG, CD3D, CD70, CORO1A, CYCS, DNAJA1, EGR1, EIF4A3, FCMR, GBP2, GPCPD1, GTF2B, HLA-DRB5, IL2RA, JUN, LGALS1, OSTF1, PER1, SERP1, SLAMF1, SMCHD1, SOCS1, STAT3, TNFAIP3, TNFRSF4, TPM4, UCP2, WDR1
Column: 41698_2025_1236_MOESM1_ESM.pdf-1079-PGAM1

Genes (35): ALG13, AP3M2, BTF3, CALM3, CCND3, CD2, CD58, CD69, CD8A, CDKN1B, CKLF, CTSH, GALM, GZMA, H4C3, HNRNPA0, IFITM1, ITGA1, LDLRAP1, MAL, MCL1, PDE4B, PSMB3, PSMB9, PSME2, RNASET2, SBDS, SELL, STK4, SYNGR2, TMEM243, TNFRSF1B, TPM3, VPS37B, ZNF10
Column: 41698_2025_1236_MOESM1_ESM.pdf-1080-HLA-DMA

Genes (36): ABLIM1, ANXA2, CD7, COX5A, COX7C, CREM, DDX21, DNAJB9, EFHD2, EIF4A2, EIF5, ELF1, ELL2, EOLA1, GLIPR1, IFRD1, LAG3, MARCKSL1, NOSIP, PARK7, PDIA6, PLK3, PTP4A1, PYCARD, RALGAPA1, REEP5, SH2D2A, SH3YL1, TC2N, TIGIT, TIPARP, TRAT1, TYMP, USP3, WDR83OS, ZBTB10
Column: 41698_2025_1236_MOESM1_ESM.pdf-1081-LAIR2

Genes (36): ADD3, ANXA1, ANXA5, APOBEC3C, ARF5, ARID5A, ATP5F1B, ATP5MC3, C12orf75, CAPZB, CCNH, CD48, DBI, DNAJB1, GYG1, HAVCR2, HLA-A, HNRNPA1, HSP90AB1, IL6ST, MCUB, NR4A3, PCBP2, PDCD4, PPP1R15A, PPP1R2, PSMB8, RASA3, RNF167, SASH3, SDCBP, SELENOT, SERTAD1, SPOCK2, TMEM50A, UBE2L6
Column: 41698_2025_1236_MOESM1_ESM.pdf-1082-EIF3L

Genes (36): ARL6IP5, BCL2L1, BRD2, BRK1, CCNI, CD37, CD63, CEMIP2, DUSP2, EIF2S3, FOXP1, HLA-B, HLA-DPB1, HLA-DRA, HSPD1, MAST4, MYO1G, NSMCE3, PDE3B, PLAC8, PRELID1, PSMB2, PSMB6, PTMA, PTMS, PTPN7, RAB27A, RNF138, SMAP2, SYAP1, TMEM123, TOB1, TRAPPC1, TUBA4A, UXT, ZC3HAV1
Column: 41698_2025_1236_MOESM1_ESM.pdf-1083-RSL24D1

Genes (35): ACTR3, ANKRD12, APOBEC3G, BSG, CD28, CDKN2A, CHD1, CITED2, COX8A, DRAP1, GBP4, GCC2, GSPT1, HSPH1, ITK, JUND, KDM6B, KLF3, LMNA, PHLDA1, POLR2G, PPIB, PRDX5, PSMD8, RGS1, SFPQ, SPINT2, SRSF7, SURF4, TSHZ2, TSPYL2, TUBA1A, TUBB, TXN, ZNF831
Column: 41698_2025_1236_MOESM1_ESM.pdf-1084-IER2

Genes (36): AP2S1, CD247, CD99, CYTIP, DDIT3, EID1, EIF3F, EIF3H, EPB41, ETV3, HLA-DQB1, HLA-E, IKZF1, INPP4B, JAML, LCP1, LITAF, LPXN, MBP, MRPS6, NDFIP2, P2RY10, PABPC4, PPP1R18, PPP2R5C, PSMA7, PSMB10, RIPOR2, RNF125, SEMA4D, SMDT1, SPART, SRSF5, TALDO1, VSIR, WDR74
Column: 41698_2025_1236_MOESM1_ESM.pdf-1085-TMSB4X

Genes (34): ANK3, ARHGEF1, BCLAF1, CCNL1, CD52, CHMP2A, CIRBP, COX6A1, DDX3X, FBL, FKBP5, GSTO1, HSP90AA1, HSPE1, IFI27L2, ITGAE, LAPTM5, LBH, LCK, MYL12B, NINJ2, ODC1, P2RY8, PAXX, RAP1B, RNF139, RSL1D1, SELPLG, SLC38A1, SSH2, SUMO2, TBCB, TMBIM6, TUBB4B
Column: 41698_2025_1236_MOESM1_ESM.pdf-1086-AKIRIN2

Genes (35): ALKBH7, AMD1, ANP32B, ARHGDIB, ATM, ATOX1, CALR, CASP1, CISD3, COPZ1, FIBP, FURIN, GNG5, HCLS1, HMGB1, IL23R, LSR, NICOL1, PCBP1, PGK1, PHF1, PSMC4, PSME1, PTPN22, RAB8A, RBMX, SOD2, TAF1D, TLE4, TMED9, TMEM167A, TNRC6B, TXK, VDAC1, YWHAQ
Column: 41698_2025_1236_MOESM1_ESM.pdf-1087-NUDT5

Genes (35): ALOX5AP, ANXA6, ARPC1B, BEX2, CDK2AP2, COPE, CYBA, DGKA, EIF3G, GET3, GNG2, HMGN2, IDS, IKZF2, IL2RB, ISG20, KDM5B, PMVK, PPP1R10, PSMA5, RANBP1, RANBP2, RASGEF1B, RASGRP2, RCAN3, SAP18, SCML1, SCML4, SEPTIN9, SRP14, TESC, TSPYL1, UBE2B, UQCRB, ZEB2
Column: 41698_2025_1236_MOESM1_ESM.pdf-1088-TANK

Genes (36): ANAPC11, AP2M1, ARID4B, ATP5F1C, ATP5MF, BBLN, C12orf57, CAMK4, CD3E, CDC42, CHD2, COX4I1, CSDE1, DUSP10, ELOB, FAM53C, FYN, GLRX, GNLY, GPI, GPR18, HNRNPA3, HOOK2, ICAM2, ISCA1, ISG20L2, MAT2A, PARVB, PPP1CB, PRDM1, PSMA4, RALY, SETD2, SLC25A6, ST13, VAMP8
Column: 41698_2025_1236_MOESM1_ESM.pdf-1089-H3F3A

Genes (36): ARPC5, ARRDC2, ATP6V0C, CD3G, CFAP36, CMTM6, COXFA4, CYTH1, DENND2D, DUSP5, EEIG1, EML4, EPOR, FAM107B, IQGAP1, MAFF, MPST, MSL3, NCF4, NDUFB2, NR3C1, PNPLA8, PSMB1, PSMC3, RBM39, RHOC, SERF2, SGK1, SNRPD2, SORL1, SRGN, TNFSF8, VCF1, XBP1, YWHAB, ZFAND5
Column: 41698_2025_1236_MOESM1_ESM.pdf-1090-NSA2

Genes (36): AKIRIN1, ANKRD37, BANF1, CALCOCO2, CHCHD7, EIF4G2, ETS1, IFI6, INPP1, ITGB2, JMJD1C, MAML2, MSN, NABP2, NCOR2, NFKBIA, NOP10, PAK2, PHPT1, PIK3IP1, POLR2E, SEPTIN1, SESN2, SIAH2, SIT1, STK17A, TADA3, TESPA1, TLN1, TMIGD2, TOMM20, TUT4, UBB, UPP1, USP36, YTHDC1
Column: 41698_2025_1236_MOESM1_ESM.pdf-1091-LY6E

Genes (34): CDC14A, CHST12, DCTN2, DDX3Y, DERL1, ERP29, FTL, GTF3C6, IL12RB1, ITM2C, MAN2A1, MICAL2, MRPL18, NME4, PA2G4, PFKFB3, PHF3, PRDX3, PSMD4, PTTG1, PUF60, RAB1B, RIC3, SATB1, SCAMP2, SEC11C, SEC61B, SERINC5, SHISAL2A, SKA2, SRP9, TENT5C, TUBB2A, ZC2HC1A
Column: 41698_2025_1236_MOESM1_ESM.pdf-1092-NUP58

Genes (36): BNIP3, CDC37, CELF2, CHCHD2, CISH, CLK1, DCTN3, DYNLRB1, EIF3K, GABARAP, ITGA6, LTA, MAP1LC3A, MCM5, MOB4, MT2A, MYL6B, NABP1, NELL2, OSBPL8, POLR1F, RAC1, RBMS1, SEPTIN7, SF3A1, SLA2, SLC38A2, SLC7A5, ST3GAL1, STMN1, SUB1, TIMM8B, TMEM160, UBL5, UQCRQ, ZYX
Column: 41698_2025_1236_MOESM1_ESM.pdf-1093-AES

Genes (35): BAZ1A, CD79B, CFLAR, COX17, CREB3L2, FERMT3, GIMAP4, GLIPR2, GNPTAB, GZMB, KCNA3, LDHA, MYLIP, NAF1, NDUFS5, NEDD9, NFKB1, NHERF1, OTUB1, P4HB, PHLDB3, PIN1, PPDPF, PPP4C, RAB5IF, RLF, SMS, SNRPB, SSNA1, TAP1, TBC1D10C, TNFRSF25, TP53BP2, TSC22D2, UBE2L3
Column: 41698_2025_1236_MOESM1_ESM.pdf-1094-PSIP1

Genes (36): ADGRE5, ARHGAP18, ARIH1, ATP5PB, ATP5PF, ATP6V0E1, AURKAIP1, CCDC167, CNBP, CNOT6L, CTSA, DNAJB4, DNAJB6, FLT3LG, GFUS, GRINA, H2AZ2, HBP1, IPCEF1, LIME1, LYST, MAX, MRPL51, NCOA7, NDUFA6, NINJ1, PPM1G, RETREG1, RILPL2, SDF2L1, SESN3, ST8SIA4, STAM, SYPL1, TUBA1B, USP15
Column: 41698_2025_1236_MOESM1_ESM.pdf-1095-CHMP7

Genes (35): ADRM1, AP1M1, APBB1IP, ARHGAP15, ARMH1, ARPC5L, BEX4, CARHSP1, CCDC59, CCNT1, CD44, CEBPB, CMPK1, COTL1, CTSB, DDX24, ERO1B, HERC1, HNRNPLL, HNRNPU, IL21R, ITPKB, MAPKAPK3, MT1E, NDUFS6, OAS1, PTPRC, SMIM26, STK38, TGFBR2, TNFAIP8, TNIP1, TWF2, VASP, ZDHHC12
Column: 41698_2025_1236_MOESM1_ESM.pdf-1096-CSTB

Genes (35): ABHD14B, ACTR2, ALDOA, ARHGDIA, ATP1A1, ATP6V1F, C1orf162, CCL5, CCNG1, CHD7, COMMD8, DAD1, DBNL, DCPS, DNAJA2, EIF3M, FDPS, GDE1, GRSF1, GYPC, MX2, NDUFS8, PAF1, PDE4D, PNRC2, POMP, RIPK2, RNF19A, SDF4, SNRPC, SNU13, TRA2B, UQCRC1, VPS25, YWHAH
Column: 41698_2025_1236_MOESM1_ESM.pdf-1097-LY9

Genes (36): ADAM19, ANKRD10, ARF6, ATP2B4, ATP6V1G1, EIF5A, EIF6, ERCC5, EVL, GPSM3, GUK1, HNRNPDL, ID2, IDI1, IQGAP2, IRF1, JMY, LAMTOR2, MAT2B, MTCH2, NDUFB3, NGDN, PDIA3, PLIN3, PMM1, PPP1R15B, PRKCA, RESF1, SSR2, SUPT4H1, TTC19, UNC119, WSB1, YME1L1, YWHAZ, ZBTB20
Column: 41698_2025_1236_MOESM1_ESM.pdf-1098-DNTTIP2

Genes (35): ANP32E, APP, ARF4, ATP6V0D1, BIRC2, BTAF1, BUB3, CCDC107, CLTA, CMTM7, COMMD4, COX5B, ERH, GPR25, HERPUD2, HINT1, HPGD, HSPA5, IDH2, ITPRIP, LCP2, MAD2L2, MDH1, MIDN, MIIP, NUP98, OAZ1, POLD4, PRMT1, PSMA6, S1PR1, SMC4, SNX5, TTC3, ZNRF1
Column: 41698_2025_1236_MOESM1_ESM.pdf-1099-SLC25A3

Genes (36): AKIP1, AKR7A2, APBB1, ARL4C, BACH2, BCL11B, CAT, CDKN1A, CENPX, DAPK2, DPM2, ERAP2, FBLN7, FKBP8, GPR132, GRK6, IL17A, LAMTOR5, MACROH2A1, MKNK1, NCR3, PARP8, PELI1, PITPNC1, PLEKHF1, PSMD7, RAB33A, RER1, RHOF, RNF144A, S100A11, SQSTM1, SRA1, SUN2, TIMM23, TNIK
Column: 41698_2025_1236_MOESM1_ESM.pdf-1100-CD47

Genes (35): ACOT9, ANKRD28, AP1S1, CALHM2, CAPNS1, CD38, CLNS1A, CSK, DHX36, EIF2A, ENSA, FAM133B, GNA15, HSD17B10, IL6R, MAP2K3, MOB1A, MYL12A, NDUFA2, NFE2L2, NUTF2, ORMDL2, PERP, PLK2, PPM1M, PSMC5, SELENOH, SERINC1, SNRPD3, SRI, SSU72, TMCO1, TMEM106C, TMEM131L, VAMP5
Column: 41698_2025_1236_MOESM1_ESM.pdf-1101-AHNAK

Genes (35): ACTN1, ATP5MC1, BAK1, CCDC124, CCND2, CCT5, CHIC2, DENND4A, DYNLT1, EDF1, EPC1, ETFB, FBXO34, IRF4, LAIR1, LSM2, MDH2, MYDGF, NUCLEOLIN, PITHD1, PXN, RBKS, REL, RHOH, SCAF11, SH3GLB1, SLC25A11, SPATS2L, SPPL2A, STX11, THEM4, TNFSF10, TRIM4, UBE2D3, USB1
Column: 41698_2025_1236_MOESM1_ESM.pdf-1102-ATP10D

Genes (36): ADA, ANKRD55, APEX1, ARL3, ATP6V0B, CD53, CDK17, COA3, DCTN6, GALK1, GOLGA4, GPAA1, GPR108, GUSB, H2AX, ILK, LAMTOR1, LPAR6, MALT1, MIEN1, NAA38, NDEL1, PHB1, RAB7A, RNF181, SEC62, SHMT2, SINHCAF, SRRM1, STMP1, TMEM116, TRA2A, TRABD2A, UBE2N, VPS28, XRCC6
Column: 41698_2025_1236_MOESM1_ESM.pdf-1103-HNRNPA2B1

Genes (35): ACTR1A, CARS1, CD151, CDKN2AIP, DCP1A, DEK, DUSP23, EIF3D, EMD, FOSL2, GLA, HCST, HMGB2, HTATIP2, IFT57, MBNL1, MRPS34, NDUFAB1, OAT, PPP5C, RNF187, RNF7, RSU1, SCP2, SKAP1, SNRPN, SRSF2, STRAP, TLK1, TMC8, TRIB2, UQCR10, VDAC3, ZEB1, ZMAT2
Column: 41698_2025_1236_MOESM1_ESM.pdf-1104-SEC11A

Genes (35): APBA2, ARHGAP45, BACC1, BET1L, BZW1, CACYBP, CD2BP2, CLTB, EEF1G, EIF1AX, FLNA, HIVEP2, HM13, HNRNPK, HNRNPR, ITGB7, LMAN2, LST1, NANS, NDUFB10, PCMT1, PLPP1, PTGES3, RAD21, RASA2, RNF168, RPN2, RTN3, SEC14L1, SEM1, SMARCA5, TMA7, TMEM14C, TXNDC12, ZFAND2A
Column: 41698_2025_1236_MOESM1_ESM.pdf-1105-RNF149

Genes (36): ACAA2, ALAS1, ARMCX3, ARPP19, C16orf54, CHORDC1, CNST, COX20, COX6C, COX7B, CYC1, CYRIB, DNAJC15, FAS, IFI35, KIF2A, LTB, MPDU1, MRPL41, NAP1L1, NDUFB7, PCED1B, PCNX4, POLR2A, PPIF, RBX1, SAMD9L, SMCO4, SNX10, SPCS1, STMN3, TRAPPC2B, UBE2I, UBXN4, VMA21, ZNHIT1
Column: 41698_2025_1236_MOESM1_ESM.pdf-1106-EPB41L4A-AS1

Genes (35): ACADVL, AGTRAP, C14orf119, C1QBP, C3AR1, CAMLG, CEBPZ, CNIH1, CORO1B, CYB5R3, CYLD, DARS1, DDX18, DTNBP1, GRN, GRPEL1, GSTP1, ICOS, KIAA1191, LRP10, MED29, NAPRT, NASP, NDUFA12, PDCD1, PRKAB1, R3HDM4, RABGGTB, RRP7A, SH3BGRL, SLFN12L, SPG7, SPN, SYF2, UAP1
Column: 41698_2025_1236_MOESM1_ESM.pdf-1107-PRRC2C

Genes (36): ATP5F1E, CBLB, CCL20, CCNDBP1, CCNG2, CGAS, CLIC3, DIAPH1, ETFA, FGD3, GBP1, GSTK1, HPF1, IAH1, MARCHF6, MCRIP1, MVP, MYC, NDUFA1, NEU1, OS9, OXA1L, PBX4, PDHB, PIM1, PRKAG1, PSMD11, RBBP4, RFTN1, SF3B5, SHKBP1, SLC35B1, SSBP2, TAF4B, TMEM140, TTC7A
Column: 41698_2025_1236_MOESM1_ESM.pdf-1108-PPP1R7

Genes (34): BAX, BORCS5, BTN3A2, CAPN2, CCT8, GNL3, HINT2, HMOX2, HOPX, HSD17B11, ICAM3, IGBP1, IL4I1, JOSD2, KAT6B, KHDRBS1, KIF20B, MIS18BP1, NLRP1, NUDT4, PTPN6, RBM42, RTKN2, SERPINB9, SFMBT1, SH3KBP1, SLC25A46, SNX17, STIP1, TMEM59, TRIR, TRPV2, UQCC2, VIM
Column: 41698_2025_1236_MOESM1_ESM.pdf-1109-ETHE1

Genes (34): ANP32A, ARL4D, ATF4, BAD, BCL2A1, CAPN1, CIAO2A, DECR1, DPP3, FAM53B, FRMD4B, HMGA1, IRS2, KLRB1, LAGE3, NCOR1, NDUFS3, NFATC1, NGRN, NUFIP2, PLAAT3, PRDX6, PSMC2, PSMD1, RAN, RTF2, SEC61G, SH3TC1, TMEM230, TNFRSF10A, UTRN, WBP1, WIPF1, YIPF3
Column: 41698_2025_1236_MOESM1_ESM.pdf-1110-ARPC4

Genes (35): ARID5B, ATP5F1A, CAMK1D, CCR4, CCT7, CD6, CMTM3, CRTAP, CUEDC2, DGKZ, FAM32A, GABARAPL1, HADHB, HSPA9, IMPDH2, ISCU, ISOC2, JADE2, LETMD1, MEA1, MECP2, MGA, MPZL3, NAXE, NR1H2, RBBP6, RPA1, RPA3, SESN1, SGTB, STOML2, TMEM179B, TOX, UROS, WASHC3
Column: 41698_2025_1236_MOESM1_ESM.pdf-1111-PBXIP1

Genes (34): ACTA2, AFF4, BBX, CDK6, CHCHD5, CHMP3, COX6B1, ELMO1, FKBP2, FLI1, HNRNPUL1, ITGB1BP1, KDELR2, LAP3, MRPL47, NDUFB4, NT5C, PIAS1, PPP2R1A, PRMT2, PSMD14, RAB3GAP1, SCAND1, SIRT2, SLA, SLC25A39, SLC39A7, SNRPD1, TMOD3, TRAF4, URM1, VHL, ZBTB35, ZCRB1
Column: 41698_2025_1236_MOESM1_ESM.pdf-1112-PRPF8

Genes (36): ABRACL, ATP8A1, CDC123, CDC42SE1, CENPC, CHMP4B, CKS2, DPYD, DYNLL2, EML2, FKBP4, GNB2, GPS1, HDIP1, KLF12, KLHL24, MGAT1, MIDEAS, NELFE, NUCB2, PAPSS1, PRRC2B, PSMB7, RERE, RUNX2, SDHC, SEC13, SHISA5, SLC25A5, SMARCE1, SS18, TARS1, TASP1, TMED8, UBE2S, UQCRFS1
Column: 41698_2025_1236_MOESM1_ESM.pdf-1113-RNASEH2C

Genes (35): ABHD12, ACAT1, ACTR1B, AGPAT2, CA5B, CALM2, CD96, CDC37L1, COMMD1, COX7A2, DDX39A, ELOVL1, FBXO32, FUT8, GEM, GLO1, GMNN, GSDMD, IFNGR2, IL23A, MRPL34, NDUFS7, NRBF2, OPTN, PARP14, RBM38, RNF213, SAFB2, SAMSN1, SLC75A1, SYT11, TCEA1, TMEM14A, ZBTB25, ZNF277
Column: 41698_2025_1236_MOESM1_ESM.pdf-1114-BLOC1S1

Genes (36): ABCC1, ABRAXAS1, ANKRD13C, ATP1B3, BAG3, BNIP3L, BTG3, CD83, DDOST, DDX6, DNAJC8, EOLA2, FBXO21, GADD45B, GGCT, HELB, INSIG1, LYPLA2, MPV17, MRPL28, MTFP1, MUS81, MYO1F, NFKBID, NPAT, PCM1, PDZD11, PRDX1, RRP1B, SELENOW, SFT2D1, TBC1D4, THOC3, TOPORS, TUFM, TXNDC17
Column: 41698_2025_1236_MOESM1_ESM.pdf-1115-YARS

Genes (35): ARHGAP4, ASH1L, ATXN10, CFAP68, COPS6, DDX27, EBPL, EWSR1, FABP5, GLUL, JAK1, KIF22, KRAS, MED30, MOSPD3, MRPL52, MTHFD2, MZT2B, NAPA, NEDD8, NUDT1, NUDT21, OTUD5, PHF20L1, PNKP, PPIA, PTGER2, RUNX3, SLC25A32, SLC44A2, SP140, TERF1, TOR1A, TPGS2, UGP2
Column: 41698_2025_1236_MOESM1_ESM.pdf-1116-ITPA

Genes (36): ABHD5, ARGLU1, ARHGEF6, BIRC3, CCSER2, CLASP2, CLTC, CSRP1, CXCR3, DCAF8, DCTN1, EIF2D, FLOT1, HEXIM1, IFITM3, JTB, MLLT3, MRFAP1, NDUFB11, NKTR, PPA1, PPIL4, PPM1K, PRKCQ, RAB10, RABIF, RGS14, SAFB, SPCS2, SUMO1, TAX1BP1, TGIF1, UBC, UFC1, XRCC5, ZC3H6
Column: 41698_2025_1236_MOESM1_ESM.pdf-1117-IL18R1

Genes (35): ADAM8, ATF3, ATP5IF1, BCL2L11, CHCHD10, COMTD1, CPD, CPSF6, DAP3, DCTPP1, DDT, DPP7, DR1, DYNLT3, EMP3, FDFT1, GADD45G, GPRIN3, HECTD1, HSBP1, ING4, LYRM4, MAPRE2, MPHOSPH8, NDRG1, NOP58, ODF2L, POLR1E, PRKACB, PSME3, RAP2B, SMIM19, SPTBN1, TNFRSF1A, WTAP
Column: 41698_2025_1236_MOESM1_ESM.pdf-1118-ZC3H12A

Genes (34): ADH5, ANAPC15, ANKZF1, BCAP31, CCDC12, CTSD, DCTN4, DOK2, ECD, FBLN5, GSS, GTF2A2, HAX1, IFNAR1, LPCAT4, LRPAP1, LTA4H, MAP4, MIA3, PARP1, REPS1, SCNM1, SDHB, SH3BP1, SKP1, SLC16A3, SLC25A36, SUPT5H, THADA, TMEM154, TOX2, WIPI2, ZNF644, ZNF91
Column: 41698_2025_1236_MOESM1_ESM.pdf-1119-FAM192A

Genes (35): ATP6AP1, CD5, CHD3, CIB1, CRLF3, DEDD2, DELE1, ELOF1, EPSTI1, FBXW5, HNRNPC, IVNS1ABP, JOSD1, KDM2A, MAN1A2, MAP4K2, MARCHF5, MRPL58, NAGK, NFYC, RBM8A, SENP6, SERINC3, SLC16A7, SMAP1, SMIM29, SMIM3, SRP54, SYNE2, SZRD1, TMEM9B, TRAPPC3, UBXN1, VMP1, WDR33
Column: 41698_2025_1236_MOESM1_ESM.pdf-1120-EIF3I

Genes (36): ATP2B1, AUP1, CALU, CCT6A, DUSP11, FOXN3, G6PD, GABARAPL2, GRAP2, KEAP1, KXD1, LRRN3, LYSMD2, MCM3, MGMT, MRPL3, MRPS14, MRPS7, MTR, NAA16, NUMA1, PEA15, PHF19, POLR1D, PPP3CA, PSMD13, PSMD6, RAPGEF6, RNF114, SLC6A6, SNRPE, SRSF4, STN1, TMF1, UBASH3A, ZNF394
Column: 41698_2025_1236_MOESM1_ESM.pdf-1121-RCSD1

Genes (35): AIP, ARSA, BFAR, CENPK, CMC2, CPSF7, CUTA, FUBP1, G3BP1, GID8, GLUD1, GMCL1, HMGN1, HTRA2, LRRFIP2, MRPL4, MTERF4, NCOA3, NDUFS2, NELFCD, NUDCD3, PRDX2, PRORP, RSRP1, RTF1, SAMHD1, SMIM12, SNRPF, SNX3, STXBP2, TARS3, TIMM50, TNIP2, UBE2D2, ZNF800
Column: 41698_2025_1236_MOESM1_ESM.pdf-1122-LIX1L

Genes (36): APLP2, ATP5F1D, CIAO1, COPB2, DDX49, DERL2, DNAJC7, ERP44, FIS1, IFT25, IRF2BP2, KMT2C, LAT, MCM6, MRPL13, MRPL48, NPC2, OLFM2, OSER1, PARVG, PNISR, POLR2F, PQBP1, RBM33, RNF216, RNF44, SECISBP2, SELENOS, SF3B2, SHFL, SNF8, SNX2, TP53INP1, VAPA, ZMAT5, ZNF274
Column: 41698_2025_1236_MOESM1_ESM.pdf-1123-SNAP47

Genes (35): AKAP13, ANKRD11, BCL2, C11orf58, CACUL1, CDIP1, COPS9, CYBC1, DDB2, EMC4, FKBP3, FMNL1, HDAC1, KAT6A, MPC2, MT1F, NUDT14, PARD6A, PCF11, PPP4R3A, PRPF31, PRXL2C, RAB11B, RIC1, ROMO1, SF3B6, SLX9, SP110, SRRM2, ST6GAL1, TBCC, TMEM205, WWP1, ZDHHC6, ZNF101
Column: 41698_2025_1236_MOESM1_ESM.pdf-1124-FAM118A

Genes (36): ADIPOR1, ARL1, BLVRA, CBX3, CDK16, CGGBP1, CLIP1, COPS2, COPS4, ELP2, GLCCI1, HBS1L, HDLBP, HPCAL1, JPT1, LMO4, METTL9, MORC3, MORF4L1, MTMR6, MYCBP2, NBEAL2, PCNP, PDIA4, PFDN6, PGD, PHF20, PNN, PSMF1, RBM23, RNPEPL1, SERPINB1, SF3B4, SNAPIN, SPTLC2, ZFP36L1
Column: 41698_2025_1236_MOESM1_ESM.pdf-1125-NSD3

Genes (36): AK2, AKAP9, ALG12, CISD2, CRTC3, DIMT1, EMC3, GHITM, IL2RG, ISG15, KDM4C, LAMP2, LIMA1, MAP1LC3B, N4BP2L2, NAA20, NHP2, NIBAN1, PLAAT4, PNPLA2, PPP3CC, PRNP, PRR7, RAP1A, RFK, RPN1, RRN3, SKIL, SSR4, STK25, TACC3, TCIRG1, TFRC, TMEM14B, WDR18, YBX1
Column: 41698_2025_1236_MOESM1_ESM.pdf-1126-TSPO

Genes (33): AHR, ANXA2R, ANXA7, ARF1, ATP6V1D, CEP95, COQ10A, COQ4, CSNK1D, DNAJB11, DSTN, EHD1, EPS8L2, GNAI2, HDAC2, HSH2D, MAPK1IP1L, METTL8, MRPL36, MRPS23, MYO5A, PET100, PIGT, PNP, PPP1R12A, PRR13, RNF13, RNMT, SERBP1, SNAP23, TSG101, UNC45A, WARS1
Column: 41698_2025_1236_MOESM1_ESM.pdf-1127-DGUOK

Genes (35): AAGAB, AATF, ANKH, AZI2, BMAL1, C1orf52, CAPZA2, CFAP97, DNAJB2, FKBP11, GRAMD1A, GRAMD1B, IFT27, IL4R, ING5, JAK3, KGD4, KIF5B, KLHL36, LASP1, LPAR2, METTL21A, MKRN1, MX1, PHACTR4, PHC3, RHOG, SEPHS2, SEPTIN6, SLC4A7, SMAD3, TPGS1, UBQLN1, VPS51, ZFAND1
Column: 41698_2025_1236_MOESM1_ESM.pdf-1128-SUMO3

Genes (35): AHI1, APRT, ASMTL, BPTF, CAPRIN1, CDK12, CLIC5, DENND1B, ECH1, EIF4H, ETFRF1, GLS, GTF3C1, IMP3, IRAG2, KATNBL1, LAPTM4A, LDLRAD4, MAEA, MFSD11, MRPL27, NCK2, NDUFA13, NDUFAF3, NRBP1, NUCB1, OGT, PDK3, POU2F2, PPIG, PRCC, TRAPPC6A, TULP4, UXS1, VAMP2
Column: 41698_2025_1236_MOESM1_ESM.pdf-1129-SLC25A38

Genes (36): ADSL, AKR1A1, ASF1A, ATP5MK, BRAF, CCDC66, CREBRF, CTNNB1, DDIT4, EIF4E2, HSPA6, KANSL2, KLF10, KRTCAP2, LEO1, LMF2, LRIF1, MORF4L2, PAIP2, PBDC1, PLEKHB2, PLEKHJ1, PLSCR3, PUM1, RAP1GDS1, RGS10, SFXN1, SH2B1, SLC9A9, SNAPC1, TCTN3, TMED4, TNPO1, TRMT1, USP16, WASF2
Column: 41698_2025_1236_MOESM1_ESM.pdf-1130-COMT

Genes (35): BIN2, CBLL1, CCDC6, CEBPD, CHMP6, ERI3, HDGF, LARP7, M6PR, MAGEH1, MCCC2, MYH9, MZT2A, PEX2, PIP4P1, POLR1H, POP7, PSMA3, PSMC1, PTBP1, SAMM50, SGMS1, SLAMF6, SLC39A8, SNRK, SPTAN1, SQOR, STAT5A, STK17B, TATDN1, THAP7, TPR, TUSC2, UBE2J2, VAMP7
Column: 41698_2025_1236_MOESM1_ESM.pdf-1131-MBOAT7

Genes (36): ADI1, ANTXR2, BCL10, CCDC174, CNN2, CNOT2, COQ10B, DCAF11, ERVK3-1, GATA3, GLB1, GNA13, HNRNPM, IL17RA, KRT10, MAF, MINK1, NIPBL, NPEPPS, NXF1, NXT1, PCBD1, PDAP1, PDCD10, PHTF2, PRKRA, PTPN2, RBBP7, RSBN1, RSBN1L, RSF1, SLC35A4, SORBS3, UVRAG, WAPL, YIF1B
Column: 41698_2025_1236_MOESM1_ESM.pdf-1132-UFD1

Genes (36): AGGF1, ARF3, ATF1, BAG1, BUD31, C19orf53, CMC1, CNOT10, CREBBP, CRIP1, FAM13B, GNL1, H1-2, HERPUD1, IDH3G, INTS6, LIMS1, LSM10, MAGED2, MARCHF7, MIER1, MINDY2, MXD1, NDUFA8, PFDN1, PLCG1, PTP4A3, STX8, TAF7, THYN1, TIMM9, TMED3, TRNT1, VPS26A, WDR43, ZNF506
Column: 41698_2025_1236_MOESM1_ESM.pdf-1133-ABT1

Genes (35): ANKRD36C, AP2A1, ATRX, B3GAT3, BECN1, CD40LG, CHCHD1, CNOT4, CRELD2, EP400, EXOSC9, FNTA, HCFC1R1, HOXB2, HS3ST3B1, HSP90B1, IGFLR1, IKBIP, KDSR, MPC1, NAMPT, NCF1, PIGS, PTRHD1, RABGAP1L, RASA1, RBIS, RDH11, RELA, RPUSD3, SLC71A1, TAGLN2, TEX264, TMED2, TMEM126A
Column: 41698_2025_1236_MOESM1_ESM.pdf-1134-DEF6

Genes (36): ARAP2, ARHGAP9, CAPZA1, CEP350, DOCK8, EIF2B2, EIF2S2, EIF4G3, FOXN2, GABPB1, GCH1, HNRNPD, HSPB1, JAZF1, LAMTOR4, LTAP1, MED28, MESD, MRFAP1L1, NARF, PGRMC1, PPP1CC, PRPS1, SAE1, SAR1B, SEC61A1, SNRPA, TIMM17B, TM2D3, TMX1, TPP1, UBALD1, UBE2E1, UTP6, WDR45B, ZNF721
Column: 41698_2025_1236_MOESM1_ESM.pdf-1135-TXNL1

Paper: PMC12816669 (part 5 of 6)
